Paper: PMC4376459
Gene lists read by software from the paper's tables and supplementary files (Rummagene). Names were converted to human gene symbols, whatever the organism studied; row order is not kept.

Column: bph0172-1822.nxml--TARGETS
Caption: GPCRsCCR1CCR2CCR3CCR5CXCR3CXCR4
Genes (6): CXCR3, CCR1, CCR3, CCR5, CXCR4, CCR2
